Paper: PMC8690966
Source: Rummagene, which extracts columns of genes from supplementary tables. Genes are given as human symbols even where the study used another organism, and not in the table's order.

Column: 12885_2021_9098_MOESM1_ESM.xlsx-Sheet1_2-Supplementary_Table_Characteristics_of_the_primary_antibodies_used_in_this_study_for_flow_cytometry_and_immunohistochemistry
Caption: included. The antibodies used in the FCM and the IHC were listed in the **supplementary Table**  Additional file 1
Genes (10): CD4 CD22 CD2 PTPRC CD7 CD5 TNFRSF8 MME CD8A NCAM1
